Paper: PMC9982073 (part 1 of 3)
Gene lists read by software from the paper's tables and supplementary files (Rummagene). Names were converted to human gene symbols, whatever the organism studied; row order is not kept.

Column: sxac086_suppl_supplementary_table_s2.docx-0-Gene
Caption: genes (mean of HARP and RPL37A). Details of all primers used are provided in **Supplementary Table S2**  Click here for additional data file
Genes (11): AKR1B10, BMP10, CDH5, ETV2, GATA4, HAND2, NKX2-5, PDGFRA, PECAM1, RPL37A, TBX5

Column: sxac086_suppl_supplementary_table_s3.xlsx-Cardiac_mesoderm_cluster-ensembl
Caption: respectively (Padjusted < .05). A complete list of GO terms can be found in **Supplementary Table S3**  Click here for additional data file
Genes (74): ALX1, APEX1, APOE, ARL6IP1, ASS1, BOC, CA11, CADM1, CCNB1, CCNB2, CENPF, CHRNA3, CHST9, CIRBP, COL2A1, CTSV, CXADR, DDIT4, DDR2, DKK1, DMBX1, DMKN, FABP5, FABP7, FOXC2, FOXH1, FOXP1, GJA1, HMGB2, HMGN2, HMMR, ISYNA1, JAG1, LAMA4, LDHB, LDOC1, LRRTM1, MACROH2A2, MARCKSL1, MESP1, MGST1, MUC4, NEFL, NPM1, NPM3, NR6A1, NREP, NRG1, NUDT4, NUSAP1, PAFAH1B3, PAPPA, PCOLCE, PEBP1, PERP, PSAT1, PSRC1, PTPN13, PTTG1, RASGRP1, RGMA, RND3, RXRG, SALL1, SFRP1, SHISA2, SIX1, SORD, SPOCK3, TGIF1, TNNT1, UBE2C, WFDC2, ZFP36L2

Column: sxac086_suppl_supplementary_table_s3.xlsx-Cardiomyocytes_cluster-ensembl
Caption: respectively (Padjusted < .05). A complete list of GO terms can be found in **Supplementary Table S3**  Click here for additional data file
Genes (684): ACBD3, ACIN1, ACTA2, ACTB, ACTC1, ACTN1, ACTN2, ACYP1, ADAM19, ADAMTS1, ADCY2, AEN, AFAP1L2, AFP, AHCY, AHNAK, AJM1, AK2, AKR1C1, ALCAM, ALDH1A1, ALPK2, AMHR2, AMOTL1, AMOTL2, ANK3, ANKH, ANKRD1, ANTXR1, ANXA1, ANXA11, ANXA3, ANXA4, APCDD1L, APOBEC3C, APOO, ARCN1, ARHGAP1, ARHGAP40, ARIH2, ASB1, ASCC3, ATAD2, ATF7IP2, ATG4D, ATP1B1, ATP1B2, ATP2B1, ATP5MC1, ATP5MK, ATP6V0E2, ATRNL1, AXL, BAALC, BACE1, BAIAP2L1, BAMBI, BCAT1, BEX1, BEX2, BEX3, BMP2, BMP4, BMP5, BMPER, BYSL, C11orf24, C1orf21, CA2, CA3, CA8, CALB1, CALB2, CAP2, CBLN2, CBR1, CCDC160, CCDC183, CCDC3, CCDC34, CCDC8, CCDC86, CCN1, CCN2, CCND2, CD151, CD320, CD70, CDC42EP3, CDCA7L, CDH11, CDH2, CDH3, CDK4, CDK5, CDK6, CDKN1A, CDKN2A, CELF2, CFAP410, CFAP68, CFC1, CGNL1, CHCHD10, CHCHD2, CHCHD6, CHL1, CIAO2B, CIB1, CIMAP3, CLDN11, CLPTM1L, CMBL, CMTM7, CNN1, CNTFR, CNTNAP2, COA4, COBLL1, COL18A1, COL1A1, COL1A2, COL3A1, COL5A1, COL6A1, COPS3, COPS4, COPS6, COPZ2, CORO2A, COTL1, COX14, COX6A1, COX7B, CPPED1, CRABP2, CRB2, CREB3L1, CREB3L2, CRIPTO, CRLS1, CSRP1, CSRP2, CTHRC1, CYB5D1, CYFIP2, CYP27A1, CYSLTR2, CYSTM1, DAB1, DACT3, DAG1, DCAF4, DCTN3, DCXR, DDR1, DDX55, DECR1, DEF8, DEPP1, DES, DGKI, DKK3, DNALI1, DOK4, DPCD, DPM3, DPYSL3, DSTN, DUSP14, DUSP4, DUSP5, DUT, DYNC1I1, DYRK2, ECRG4, EDNRB, EEF1E1, EFNB3, EGLN3, EIF2B2, EIF4EBP1, EIF5A2, EMILIN2, EMP2, ENC1, ENO1, ENO2, EOMES, EPB41L3, EPHA4, EPHB2, EPHX1, ERI1, ETFRF1, EXOSC4, EXT1, F3, FAH, FAM114A1, FAM89A, FASTKD3, FASTKD4, FBLN2, FBXO2, FGF13, FGFR3, FILIP1L, FKBP11, FKBP4, FLNA, FLNC, FLRT3, FOS, FOXS1, FST, FSTL1, FTH1, FTL, FUCA2, FYB2, FZD8, GABRB3, GADD45B, GAL, GALNT6, GAS7, GATA4, GATA6, GCHFR, GCK, GCN1, GCNT2, GDF15, GFPT2, GLIPR2, GLRX, GMPR, GOT1, GPATCH4, GPC6, GPM6B, GSTA1, GSTM3, GUCY1A1, GUCY1B1, GULP1, GYG2, GYPB, GYPE, HACD1, HACD2, HAND1, HAND2, HAS2, HCFC1R1, HDIP1, HEG1, HES4, HHIPL2, HOXB2, HOXB4, HPRT1, HS3ST3A1, HS6ST2, HSPA5, HSPB8, HTRA1, IAH1, ID2, IER3, IFT25, IGDCC3, IGF2, IGFBP7, IGSF3, IKZF1, IL11, IL20RA, IRF2BPL, IRS1, ISL1, ISLR, ISOC2, ITM2A, JDP2, JPH2, KANK1, KAZN, KBTBD8, KCNE5, KCNG1, KCNH2, KCNJ3, KCNJ5, KCNJ8, KCTD12, KEL, KHDC1, KIF21A, KIF5C, KLHDC8B, KRT18, KRT19, KRT8, LAYN, LCN1, LCN15, LCP1, LEF1, LEPROTL1, LIMA1, LIX1, LMAN1, LMNA, LRATD2, LRP6, LRPAP1, LRRC32, LRRFIP1, LRRN4, LTBP1, LUM, LYPD6, LYPD6B, LYSET, MAB21L2, MAGED1, MAGEH1, MALT1, MAP1A, MAPK10, MAPRE3, MASP1, MBOAT2, MCF2L2, MCM4, MCRIP2, MDH1, MDK, MED12L, MED8, MEIS2, MEIS3, MEST, METRN, METTL1, METTL21A, MID1, MID1IP1, MIMS2, MIX23, MLLT11, MMP15, MMP23B, MOK, MPC2, MPPED2, MRM2, MRPL12, MRPL17, MRPL2, MRPL27, MRPS2, MRS2, MSX1, MTAP, MTHFD2, MTHFS, MYC, MYL4, MYL7, MYL9, MYLIP, MYLK3, MYOCD, MYOZ3, MYRF, NAALAD2, NANP, NANS, NAT14, NCCRP1, NDUFAF3, NDUFAF8, NEBL, NECAB3, NEDD9, NEFM, NELFA, NEO1, NEXN, NHERF1, NICOL1, NID2, NKX2-5, NME1, NME4, NME7, NNAT, NOC2L, NPC2, NPPA, NQO1, NR0B1, NRP1, NTPCR, NTS, OCIAD2, ODAM, ODC1, P3H2, PACSIN3, PALLD, PAQR8, PARD6B, PBX1, PCDH10, PCDH7, PDGFA, PDGFRB, PDK1, PDLIM1, PDLIM3, PDLIM5, PDLIM7, PEX2, PFDN6, PFN2, PGF, PGM1, PGPEP1, PHB1, PHLDA3, PHPT1, PIERCE1, PIGH, PIGS, PIK3R5, PIM1, PIP4P2, PITPNB, PITX2, PKM, PKNOX1, PKP2, PLAC9, PLEKHB1, PLOD2, PLSCR1, PMAIP1, PMM1, PNKD, PNO1, POLD2, POLR1G, POLR2F, PPA1, PPAN, PPIC, PPP1R12B, PPP1R14A, PPP1R26, PPP1R3B, PPP2R2B, PRDX1, PRDX4, PRDX6, PRKAG2, PROM1, PRPS1, PRR16, PRR5, PRSS23, PRSS35, PRTG, PSTPIP2, PTGIS, PTH1R, PTN, PXYLP1, QPRT, RAB11FIP1, RAB20, RABL6, RALYL, RAP2B, RARRES2, RASL10B, RASSF4, RBFA, RBM11, RFESD, RFTN1, RGS16, RGS2, RGS4, RHOBTB3, RHOD, RHOT1, RHOU, RILPL2, RND2, ROGDI, RPF2, RPL22L1, RPS27L, RRAGD, RRP7A, RRP8, RRP9, RRS1, RSPO3, S100A10, SACM1L, SAMD3, SAMD4A, SAR1B, SBSPON, SC5D, SDC2, SDC4, SDF2L1, SDHB, SDSL, SELENOW, SEMA5A, SEPTIN6, SERHL2, SERINC3, SERINC5, SERPINB9, SERPINE2, SFXN4, SH3BGR, SH3GL3, SH3RF2, SHD, SIGMAR1, SKP2, SLC1A3, SLC25A23, SLC25A4, SLC37A4, SLC39A4, SLC40A1, SLC7A2, SLC7A5, SLIRP, SLIT2, SLIT3, SLN, SMAD3, SMCO4, SMS, SMTNL2, SMYD1, SMYD2, SNAPC1, SOCS2, SOD3, SORBS2, SOX9, SPAG16, SPARC, SPATS2L, SPECC1, SPEG, SPG21, SPINT2, SPP1, SPSB1, SPSB4, SPX, SRM, SRP19, ST8SIA1, STAM, STEAP1B, STK17A, STOM, STX11, SULF2, SURF1, SVEP1, SYNGR1, SYT10, TAGLN, TBR1, TCEAL7, TEAD1, TEAD3, TECRL, TENT5B, TERF1, TGFB2, THBS1, THOC6, TIMM17A, TIMP4, TKT, TLCD5, TLN2, TMED3, TMEM120A, TMEM126A, TMEM141, TMEM14B, TMEM178A, TMEM185A, TMEM192, TMEM232, TMEM263, TMEM42, TMEM45A, TMEM54, TMEM88, TMEM9B, TMT1A, TMTC1, TMX1, TNC, TNFRSF11B, TNFRSF12A, TNFRSF21, TNNI1, TNNT2, TOM1L1, TOMM40, TP53I11, TPK1, TPM1, TRAPPC4, TRDN, TRIAP1, TRIM55, TRIP10, TSHZ2, TSPAN12, TSPAN7, TSPO, TUBB2A, TUBB2B, TUNAR, TXNRD2, TYK2, UBE2D4, UCHL1, UCHL3, UCK1, UCK2, UGCG, UMAD1, UMPS, UNC5B, UNC5C, UNC93B1, USP18, VAMP8, VCAN, VCL, VIM, VLDLR, VRTN, WARS1, WDR43, WDR86, WIPF1, WLS, WNT2B, WNT5A, YDJC, YIF1A, ZBED11, ZC2HC1A, ZMAT3, ZNF37A, ZNF385A, ZNF428, ZNF468, ZNF608, ZNF611, ZNF761, ZNF765

Column: sxac086_suppl_supplementary_table_s3.xlsx-Cardiomyocytes_cluster-GeneName
Caption: respectively (Padjusted < .05). A complete list of GO terms can be found in **Supplementary Table S3**  Click here for additional data file
Genes (684): ACBD3, ACIN1, ACTA2, ACTB, ACTC1, ACTN1, ACTN2, ACYP1, ADAM19, ADAMTS1, ADCY2, AEN, AFAP1L2, AFP, AHCY, AHNAK, AJM1, AK2, AKR1C1, ALCAM, ALDH1A1, ALPK2, AMHR2, AMOTL1, AMOTL2, ANK3, ANKH, ANKRD1, ANTXR1, ANXA1, ANXA11, ANXA3, ANXA4, APCDD1L, APOBEC3C, APOO, ARCN1, ARHGAP1, ARHGAP40, ARIH2, ASB1, ASCC3, ATAD2, ATF7IP2, ATG4D, ATP1B1, ATP1B2, ATP2B1, ATP5MC1, ATP5MK, ATP6V0E2, ATRNL1, AXL, BAALC, BACE1, BAIAP2L1, BAMBI, BCAT1, BEX1, BEX2, BEX3, BMP2, BMP4, BMP5, BMPER, BYSL, C11orf24, C1orf21, CA2, CA3, CA8, CALB1, CALB2, CAP2, CBLN2, CBR1, CCDC160, CCDC183, CCDC3, CCDC34, CCDC8, CCDC86, CCN1, CCN2, CCND2, CD151, CD320, CD70, CDC42EP3, CDCA7L, CDH11, CDH2, CDH3, CDK4, CDK5, CDK6, CDKN1A, CDKN2A, CELF2, CFAP410, CFAP68, CFC1, CGNL1, CHCHD10, CHCHD2, CHCHD6, CHL1, CIAO2B, CIB1, CIMAP3, CLDN11, CLPTM1L, CMBL, CMTM7, CNN1, CNTFR, CNTNAP2, COA4, COBLL1, COL18A1, COL1A1, COL1A2, COL3A1, COL5A1, COL6A1, COPS3, COPS4, COPS6, COPZ2, CORO2A, COTL1, COX14, COX6A1, COX7B, CPPED1, CRABP2, CRB2, CREB3L1, CREB3L2, CRIPTO, CRLS1, CSRP1, CSRP2, CTHRC1, CYB5D1, CYFIP2, CYP27A1, CYSLTR2, CYSTM1, DAB1, DACT3, DAG1, DCAF4, DCTN3, DCXR, DDR1, DDX55, DECR1, DEF8, DEPP1, DES, DGKI, DKK3, DNALI1, DOK4, DPCD, DPM3, DPYSL3, DSTN, DUSP14, DUSP4, DUSP5, DUT, DYNC1I1, DYRK2, ECRG4, EDNRB, EEF1E1, EFNB3, EGLN3, EIF2B2, EIF4EBP1, EIF5A2, EMILIN2, EMP2, ENC1, ENO1, ENO2, EOMES, EPB41L3, EPHA4, EPHB2, EPHX1, ERI1, ETFRF1, EXOSC4, EXT1, F3, FAH, FAM114A1, FAM89A, FASTKD3, FASTKD4, FBLN2, FBXO2, FGF13, FGFR3, FILIP1L, FKBP11, FKBP4, FLNA, FLNC, FLRT3, FOS, FOXS1, FST, FSTL1, FTH1, FTL, FUCA2, FYB2, FZD8, GABRB3, GADD45B, GAL, GALNT6, GAS7, GATA4, GATA6, GCHFR, GCK, GCN1, GCNT2, GDF15, GFPT2, GLIPR2, GLRX, GMPR, GOT1, GPATCH4, GPC6, GPM6B, GSTA1, GSTM3, GUCY1A1, GUCY1B1, GULP1, GYG2, GYPB, GYPE, HACD1, HACD2, HAND1, HAND2, HAS2, HCFC1R1, HDIP1, HEG1, HES4, HHIPL2, HOXB2, HOXB4, HPRT1, HS3ST3A1, HS6ST2, HSPA5, HSPB8, HTRA1, IAH1, ID2, IER3, IFT25, IGDCC3, IGF2, IGFBP7, IGSF3, IKZF1, IL11, IL20RA, IRF2BPL, IRS1, ISL1, ISLR, ISOC2, ITM2A, JDP2, JPH2, KANK1, KAZN, KBTBD8, KCNE5, KCNG1, KCNH2, KCNJ3, KCNJ5, KCNJ8, KCTD12, KEL, KHDC1, KIF21A, KIF5C, KLHDC8B, KRT18, KRT19, KRT8, LAYN, LCN1, LCN15, LCP1, LEF1, LEPROTL1, LIMA1, LIX1, LMAN1, LMNA, LRATD2, LRP6, LRPAP1, LRRC32, LRRFIP1, LRRN4, LTBP1, LUM, LYPD6, LYPD6B, LYSET, MAB21L2, MAGED1, MAGEH1, MALT1, MAP1A, MAPK10, MAPRE3, MASP1, MBOAT2, MCF2L2, MCM4, MCRIP2, MDH1, MDK, MED12L, MED8, MEIS2, MEIS3, MEST, METRN, METTL1, METTL21A, MID1, MID1IP1, MIMS2, MIX23, MLLT11, MMP15, MMP23B, MOK, MPC2, MPPED2, MRM2, MRPL12, MRPL17, MRPL2, MRPL27, MRPS2, MRS2, MSX1, MTAP, MTHFD2, MTHFS, MYC, MYL4, MYL7, MYL9, MYLIP, MYLK3, MYOCD, MYOZ3, MYRF, NAALAD2, NANP, NANS, NAT14, NCCRP1, NDUFAF3, NDUFAF8, NEBL, NECAB3, NEDD9, NEFM, NELFA, NEO1, NEXN, NHERF1, NICOL1, NID2, NKX2-5, NME1, NME4, NME7, NNAT, NOC2L, NPC2, NPPA, NQO1, NR0B1, NRP1, NTPCR, NTS, OCIAD2, ODAM, ODC1, P3H2, PACSIN3, PALLD, PAQR8, PARD6B, PBX1, PCDH10, PCDH7, PDGFA, PDGFRB, PDK1, PDLIM1, PDLIM3, PDLIM5, PDLIM7, PEX2, PFDN6, PFN2, PGF, PGM1, PGPEP1, PHB1, PHLDA3, PHPT1, PIERCE1, PIGH, PIGS, PIK3R5, PIM1, PIP4P2, PITPNB, PITX2, PKM, PKNOX1, PKP2, PLAC9, PLEKHB1, PLOD2, PLSCR1, PMAIP1, PMM1, PNKD, PNO1, POLD2, POLR1G, POLR2F, PPA1, PPAN, PPIC, PPP1R12B, PPP1R14A, PPP1R26, PPP1R3B, PPP2R2B, PRDX1, PRDX4, PRDX6, PRKAG2, PROM1, PRPS1, PRR16, PRR5, PRSS23, PRSS35, PRTG, PSTPIP2, PTGIS, PTH1R, PTN, PXYLP1, QPRT, RAB11FIP1, RAB20, RABL6, RALYL, RAP2B, RARRES2, RASL10B, RASSF4, RBFA, RBM11, RFESD, RFTN1, RGS16, RGS2, RGS4, RHOBTB3, RHOD, RHOT1, RHOU, RILPL2, RND2, ROGDI, RPF2, RPL22L1, RPS27L, RRAGD, RRP7A, RRP8, RRP9, RRS1, RSPO3, S100A10, SACM1L, SAMD3, SAMD4A, SAR1B, SBSPON, SC5D, SCO2, SDC2, SDC4, SDF2L1, SDHB, SDSL, SELENOW, SEMA5A, SERHL2, SERINC3, SERINC5, SERPINB9, SERPINE2, SFXN4, SH3BGR, SH3GL3, SH3RF2, SHD, SIGMAR1, SKP2, SLC1A3, SLC25A23, SLC25A4, SLC37A4, SLC39A4, SLC40A1, SLC7A2, SLC7A5, SLIRP, SLIT2, SLIT3, SLN, SMAD3, SMCO4, SMS, SMTNL2, SMYD1, SMYD2, SNAPC1, SOCS2, SOD3, SORBS2, SOX9, SPAG16, SPARC, SPATS2L, SPECC1, SPEG, SPG21, SPINT2, SPP1, SPSB1, SPSB4, SPX, SRM, SRP19, ST8SIA1, STAM, STEAP1B, STK17A, STOM, STX11, SULF2, SURF1, SVEP1, SYNGR1, SYT10, TAGLN, TBR1, TCEAL7, TEAD1, TEAD3, TECRL, TENT5B, TERF1, TGFB2, THBS1, THOC6, TIMM17A, TIMP4, TKT, TLCD5, TLN2, TMED3, TMEM120A, TMEM126A, TMEM141, TMEM14B, TMEM178A, TMEM185A, TMEM192, TMEM232, TMEM263, TMEM42, TMEM45A, TMEM54, TMEM88, TMEM9B, TMT1A, TMTC1, TMX1, TNC, TNFRSF11B, TNFRSF12A, TNFRSF21, TNNI1, TNNT2, TOM1L1, TOMM40, TP53I11, TPK1, TPM1, TRAPPC4, TRDN, TRIAP1, TRIM55, TRIP10, TSHZ2, TSPAN12, TSPAN7, TSPO, TUBB2A, TUBB2B, TUNAR, TXNRD2, TYK2, UBE2D4, UCHL1, UCHL3, UCK1, UCK2, UGCG, UMAD1, UMPS, UNC5B, UNC5C, UNC93B1, USP18, VAMP8, VCAN, VCL, VIM, VLDLR, VRTN, WARS1, WDR43, WDR86, WIPF1, WLS, WNT2B, WNT5A, YDJC, YIF1A, ZBED11, ZC2HC1A, ZMAT3, ZNF37A, ZNF385A, ZNF428, ZNF468, ZNF608, ZNF611, ZNF761, ZNF765

Column: sxac086_suppl_supplementary_table_s3.xlsx-Endothelial_cells_cluster-ensembl
Caption: respectively (Padjusted < .05). A complete list of GO terms can be found in **Supplementary Table S3**  Click here for additional data file
Genes (1420): A2M, AACS, AAK1, ABCA9, ABHD17A, ABHD4, ABI1, ABI3, ABRACL, ACAP2, ACOT11, ACOT7, ACOT9, ACRBP, ACSL3, ACSL4, ACSS2, ACTR1A, ACTR2, ACVR1B, ACVRL1, ADA, ADAM10, ADAM15, ADAMTS9, ADD1, ADD2, ADD3, ADGRF5, ADGRL4, ADRM1, AFAP1L1, AFDN, AGAP1, AGPAT2, AHR, AIDA, AIF1, AK1, AKAP12, AKAP13, AKAP19, AKAP5, AKNA, AKT3, ALPK3, AMDHD2, AMN1, ANO6, ANPEP, ANTXR2, ANXA2, ANXA7, AP1B1, AP1S2, AP2A2, AP2S1, APH1A, APLN, APLNR, APOLD1, APP, ARAP3, ARF3, ARF4, ARF6, ARFGAP3, ARHGAP17, ARHGAP18, ARHGAP24, ARHGAP27, ARHGAP28, ARHGAP29, ARHGAP31, ARHGDIA, ARHGDIB, ARHGEF1, ARHGEF12, ARHGEF15, ARHGEF3, ARHGEF9, ARID5A, ARL4A, ARL4C, ARL4D, ARMCX1, ARMCX3, ARPC1A, ARPC1B, ARPC2, ARPC3, ARPC4, ARPC5L, ARRB1, ARSG, ASAP1, ASB9, ASF1A, ASF1B, ASGR1, ASH2L, ATG16L2, ATG3, ATG4A, ATL3, ATOSB, ATP11A, ATP2A2, ATP6V0A2, ATP6V0B, AUNIP, AURKB, B3GAT3, B3GNT2, B4GALT1, BAIAP2, BCAP29, BCAR1, BCL2L1, BCL6B, BCL7B, BCLAF1, BCOR, BET1, BEX4, BGN, BIN1, BLCAP, BLOC1S3, BMERB1, BMP2K, BMPR2, BNIP2, BORCS6, BST1, BTBD10, BTBD7, BTG1, BTG2, BTK, BZW2, C12orf57, C12orf75, C16orf89, C18orf54, C1QTNF4, C1QTNF6, C8orf58, CACNG8, CALCRL, CALM1, CAP1, CAPN2, CAPZA1, CAPZA2, CARD10, CARD8, CARHSP1, CAV1, CAV2, CAVIN1, CAVIN3, CBFB, CBL, CCDC141, CCDC50, CCDC68, CCDC71L, CCDC82, CCDC85B, CCL3L3, CCM2, CCNA2, CCND1, CCNG2, CCNJ, CCNL1, CCNY, CCSER2, CD164, CD24, CD276, CD34, CD40, CD44, CD46, CD47, CD68, CD69, CD79B, CD81, CD9, CD93, CD99, CDC25A, CDC37, CDC42, CDC42BPA, CDC42BPB, CDC42EP1, CDC42EP2, CDC42SE1, CDCA5, CDH13, CDH5, CDK17, CDK9, CDKN2D, CDR2, CDR2L, CEACAM21, CEMIP2, CENPI, CENPK, CENPL, CENPQ, CENPU, CEP170, CEP55, CEP68, CFLAR, CFP, CHMP6, CHST2, CHST7, CIT, CKAP2L, CLDN5, CLDN7, CLDND1, CLEC11A, CLEC14A, CLEC1A, CLEC2D, CLIC1, CLIC4, CLIP1, CLIP2, CLK3, CLOCK, CLSPN, CLTB, CMAS, CMC2, CMIP, CMPK1, CMTM3, CMTM8, CNOT11, CNOT8, CNPY3, CNRIP1, CNTRL, COL25A1, COL4A1, COL4A2, COLEC12, COLGALT1, CORO1B, CORO1C, CORO7, CPAP, CPEB4, CPNE2, CR1L, CREB5, CREM, CRIP2, CRK, CRMP1, CRY1, CRYL1, CSRNP1, CST1, CSTB, CTBS, CTNNA1, CTSB, CTSK, CTTNBP2NL, CYB5R4, CYBA, CYFIP1, CYP1A1, CYP1B1, CYP2S1, CYRIA, CYTH1, DAAM1, DAB2, DAD1, DAP, DCAF5, DCBLD1, DCHS1, DCK, DCP1A, DDAH2, DEAF1, DERL2, DESI2, DGKH, DGKZ, DIAPH1, DIP2B, DIPK1B, DIPK2B, DLGAP4, DNAJB11, DNAJB9, DNAJC1, DNAJC10, DNAJC17, DNAJC18, DNAJC3, DNMT1, DOCK4, DOCK6, DOCK9, DOK1, DPP8, DRAM1, DRAM2, DRC8, DUSP1, DUSP2, DUSP23, DUSP7, DYNC1I2, DYNC1LI1, DYNLL1, DYNLT5, DYRK4, DYSF, E2F4, EBNA1BP2, ECM1, ECSCR, EDEM2, EDIL3, EDN1, EFHD2, EFNA1, EFNB2, EGFL7, EGR1, EHD1, EHD2, EIF1, EIF5, ELF1, ELF4, ELK3, ELMO1, ELOVL1, ELOVL5, EMCN, EML3, EMP1, EMX1, ENG, ENOPH1, ENOX1, ENTPD1, EOLA1, EPB41L2, EPHB4, EPN1, EPS15, ERCC1, ERF, ERG, ESAM, ESCO2, ESM1, ESYT1, ETS1, ETS2, ETV2, ETV4, ETV5, ETV6, EVA1B, EXOC3L1, EXOC5, EXOC6, EZR, F11R, F2R, F2RL2, FABP3, FADS1, FADS2, FAM107B, FAM110D, FAM124B, FAM162B, FAM171A1, FAM174A, FAM177A1, FAM184A, FAM219A, FAM222A, FAM241A, FAM43A, FAM78A, FAR2, FASN, FAT4, FBLIM1, FBXL7, FBXW7, FCER1G, FCN3, FDFT1, FDPS, FDX1, FERMT3, FES, FEV, FGD5, FHL3, FHOD1, FIGNL1, FILIP1, FIRRM, FKBP1A, FKBP9, FLI1, FLT1, FLT4, FMNL1, FMNL3, FNBP1, FOXJ2, FOXN3, FOXO1, FOXO3, FRMD4A, FSCN1, FUT4, FXYD5, FYN, FZD4, G3BP2, GAB1, GABARAPL1, GAD1, GADD45A, GADD45G, GALNT11, GAP43, GARRE1, GAS2L1, GAS2L3, GASK1B, GATA2, GATA3, GBGT1, GCC2, GDF3, GDI1, GDPD5, GIMAP4, GIMAP8, GIPC3, GIT1, GIT2, GJA4, GLA, GLS, GLYCTK, GMFG, GNAI1, GNAI2, GNAI3, GNB1, GNB2, GNB4, GNG11, GNG2, GNL1, GNPTAB, GOLPH3, GOLT1B, GOPC, GORASP2, GPATCH2L, GPR137B, GPR161, GPR4, GPRC5B, GPSM3, GPX1, GRAMD1A, GRAP2, GRB10, GRB2, GRK2, GRK5, GRN, GSN, GSPT1, GTF2E2, GTF2H2, GUK1, GXYLT1, GYG1, H2AC20, H3-3B, HAGH, HAPLN1, HCLS1, HDAC5, HDAC7, HDGFL3, HEBP1, HERC1, HERPUD1, HERPUD2, HEXB, HEY1, HEY2, HGSNAT, HHEX, HID1, HIF1A, HIPK1, HJURP, HK1, HK2, HLA-C, HLA-DRB1, HLA-E, HLCS, HLX, HMBOX1, HMCES, HMGB1, HMGCR, HMGCS1, HMOX1, HOMER3, HOPX, HPCAL1, HPGD, HPS3, HSD17B12, HSPB1, HSPG2, HVCN1, HYAL2, HYAL3, HYI, ICA1, ICAM2, ICAM3, ID1, IDH2, IDI1, IDS, IER2, IFI16, IFIT3, IFITM2, IFITM3, IFNAR1, IFNGR1, IGFBP2, IGFBP4, IGFBP6, IL1R1, IL21R, IL27RA, IL32, IL6ST, ILK, IMPDH1, INF2, INKA1, INPP1, INPP5A, INSIG1, INTS3, INTS5, IPO11, IQGAP2, IQSEC1, IQSEC3, IRAK1, ISG15, ISG20, ITFG1, ITGA10, ITGA3, ITGA5, ITGA9, ITGB1, ITGB1BP1, ITIH5, ITPKB, ITPR3, ITPRID2, ITPRIPL2, ITSN2, JAG2, JAK1, JAM3, JMJD1C, JUNB, JUP, KALRN, KANK2, KANK3, KAT7, KBTBD2, KCNA5, KCNC4, KCTD15, KDR, KIF1C, KIF26A, KIF5B, KIFAP3, KIFC1, KIT, KLC1, KLF10, KLF13, KLF2, KLF3, KLF4, KLF6, KLF7, KLHL3, KLHL6, KNL1, KPNA4, KXD1, LAMB1, LAPTM4B, LAPTM5, LBR, LCP2, LDB2, LDLR, LEPR, LEPROT, LGALS1, LHFPL6, LHX1, LIMCH1, LIMD2, LIMS1, LIPG, LITAF, LIX1L, LLGL2, LMBR1L, LMO2, LONRF1, LPAR6, LPIN2, LPL, LRCH4, LRFN4, LRP10, LRR1, LRRC4, LRRC59, LRRC8B, LRRC8C, LRRC8D, LST1, LTB, LTBR, LUZP1, LYAR, LYL1, LYN, MACF1, MACO1, MAFB, MAFF, MAP1LC3A, MAP1S, MAP2K1, MAP3K11, MAP3K3, MAP4K2, MAP4K4, MAP4K5, MAP7D1, MAPK11, MAPRE2, MARCHF2, MARCHF4, MARCKS, MARK4, MAST4, MASTL, MAVS, MAZ, MBNL1, MBNL2, MBOAT7, MCAM, MCM10, MCMBP, MCRIP1, MDFI, MECOM, MECP2, MED10, MED15, MEF2C, MEF2D, MEIS1, MEX3B, MFNG, MGAT1, MGAT2, MGAT5, MICA, MICAL1, MICAL2, MICALL1, MIDEAS, MIS18BP1, MKI67, MLXIP, MMD, MMP14, MMP16, MMP9, MMRN1, MMRN2, MND1, MOB2, MOB3A, MPDZ, MPP1, MPV17L2, MRAP2, MRPL22, MS4A4A, MSMO1, MSMP, MSN, MSRA, MT2A, MTCH1, MTMR2, MTRF1L, MTSS1, MTURN, MTUS1, MVD, MVK, MXI1, MYADM, MYBL2, MYCT1, MYDGF, MYH9, MYL12A, MYL12B, MYO1C, MYO3A, MYO3B, MYO6, MYORG, MYOZ2, MYZAP, NAA30, NAA80, NAB1, NAB2, NABP1, NAMPT, NCK1, NCOA4, NDEL1, NDRG1, NDUFA9, NECAP2, NECTIN2, NEK3, NES, NETO2, NFE2L2, NFIB, NFKB1, NFKB2, NFKBIA, NHERF2, NIBAN2, NID1, NIPA2, NIPSNAP3A, NKIRAS2, NME6, NMI, NOAZFP, NOL4L, NOS3, NOSTRIN, NOTCH1, NPDC1, NPFFR2, NPLOC4, NPR1, NPY, NQO2, NR1H2, NR2F2, NR4A1, NRGN, NRP2, NRROS, NSD3, NT5C3A, NT5E, NTAN1, NTMT1, NUDCD1, NUDT14, NUDT21, NUF2, NUMB, NUP50, NXT1, OBI1, OCLN, OLFM2, OLFML3, OPTN, OSBPL10, OSTF1, OXR1, P2RX4, P2RY1, P3H1, PAK2, PALD1, PAM, PAMR1, PAPSS2, PARVB, PBK, PBX2, PCBP1, PCDH12, PCDH17, PCTP, PCYT1A, PDCD6IP, PDCL, PDE3B, PDE4B, PDE6D, PDE8A, PDGFB, PDK3, PDXK, PDZD2, PEA15, PEAK1, PEAR1, PECAM1, PEDS1, PFN1, PGAP6, PGK1, PGP, PHACTR2, PHC2, PHF19, PHF20L1, PHKB, PHLDA1, PHLDA2, PHTF1, PIAS3, PIEZO1, PIGBOS1, PIK3C2A, PIM3, PINX1, PIP4K2A, PIP4P1, PIP5K1C, PIR, PITPNA, PITPNC1, PITPNM2, PKIG, PKN1, PKN3, PLAGL1, PLAU, PLEKHB2, PLEKHF2, PLEKHG1, PLEKHO2, PLIN2, PLK2, PLOD3, PLVAP, PLXND1, PML, PMP22, PNP, PODXL, PON2, PPCDC, PPFIBP1, PPM1F, PPM1G, PPP1R15A, PPP1R16B, PPP1R18, PPP2R2A, PPP2R3C, PRC1, PRDM1, PREX1, PRICKLE1, PRKAR1A, PRKCB, PRKCH, PRKD2, PRMT2IP, PROCR, PRR14, PRRT2, PRX, PRXL2C, PSMA6, PSMD10, PSMD13, PSMD7, PSME4, PTBP1, PTH2, PTK2, PTP4A3, PTPN6, PTPRB, PTPRE, PTPRG, PTPRM, PTRH1, PXDC1, PXK, PYCARD, QKI, QPCT, QTMAN, RAB10, RAB11A, RAB13, RAB1A, RAB1B, RAB32, RAB33A, RAB35, RAB3C, RAB5A, RAB5C, RAB5IF, RAB6A, RAB7A, RAB8B, RABEP1, RABIF, RAC1, RAD51, RAD51AP1, RALA, RALB, RAMP2, RANGRF, RAP1B, RAPGEF3, RARA, RASAL2, RASGRP2, RASGRP3, RASIP1, RASL10A, RASSF1, RASSF10, RASSF2, RB1, RBFOX2, RBM42, RBMS1, RBMS2, RCAN3, RCBTB2, RCOR1, RCSD1, RDX, RECK, RECQL, REEP3, RELB, RELL2, RER1, RFK, RFLNB, RFWD3, RGCC, RGL2, RGS10, RGS17, RGS19, RGS20, RGS3, RGS5, RHEB, RHNO1, RHOA, RHOB, RHOC, RHOG, RHOH, RHOJ, RILP, RIN1, RIN2, RIPOR1, RIPPLY3, RNASE1, RNF11, RNF130, RNF14, RNF168, RNF19A, RNF217, RNF7, ROCK1, ROCK2, ROPN1L, RORA, RPN1, RPP25, RPS6KA1, RPS6KA2, RRAS, RRM2, RRP36, RTCA, RTN4, RUNX1T1, RXYLT1, RYBP, S100A3, S1PR1, S1PR3, SACS, SAMD14, SAMSN1, SASH1, SAT1, SBDS, SBF2, SCAF11, SCARB2, SCARF1, SCD, SCGN, SCLT1, SCMH1, SCML1, SCN3B, SDCBP, SDCBP2, SDCCAG8, SDE2, SEC13, SEC14L1, SEC63, SELE, SELENOK, SELENON, SELENOS, SEMA4C, SEPTIN11, SERPINB1, SERPING1, SERPINH1, SERTAD1, SESN3, SESTD1, SETD3, SFXN3, SGK1, SGK3, SGO1, SH2B3, SH2D3C, SH3BGRL3, SH3BP2, SH3PXD2A, SH3TC1, SHC1, SHCBP1, SHE, SHISA5, SHQ1, SHROOM4, SHTN1, SIGIRR, SIGLEC15, SIN3B, SIPA1, SKI, SKIL, SLC10A3, SLC16A3, SLC17A5, SLC20A1, SLC25A24, SLC25A37, SLC27A3, SLC29A1, SLC2A3, SLC35B1, SLC35D3, SLC35G2, SLC38A2, SLC39A8, SLC43A2, SLC44A1, SLC48A1, SLC66A2, SLC7A7, SLC9D1, SLITRK4, SMAD6, SMAGP, SMC2, SMIM12, SMIM24, SMIM29, SMOX, SMTN, SMURF2, SNAI1, SNCA, SNCG, SNN, SNRK, SNX14, SNX3, SNX9, SOCS3, SORBS1, SORBS3, SOST, SOX17, SOX18, SOX4, SOX7, SP5, SP6, SPAAR, SPAG9, SPC24, SPC25, SPCS3, SPEF2, SPINK4, SPNS2, SPTAN1, SPTBN1, SPTSSA, SQLE, SQSTM1, SRD5A3, SRGAP1, SRGAP2, SRGAP2B, SRGAP2C, SRSF4, SSBP2, ST3GAL4, ST6GAL1, ST6GALNAC6, ST8SIA4, STAP2, STARD3NL, STAT3, STAT5A, STAT5B, STAT6, STC1, STIL, STING1, STK10, STK17B, STMN1, STRN, STXBP1, SULT1A2, SULT1C4, SUN2, SUSD6, SV2A, SVIL, SVIP, SWAP70, SYAP1, SYNGR2, SYPL1, SYT17, SYT6, SZRD1, TACC1, TAGLN2, TAL1, TAL2, TANC1, TAOK2, TAOK3, TAPBP, TAX1BP3, TBC1D15, TBC1D4, TBK1, TBXA2R, TCF19, TCIM, TCN2, TEAD2, TEAD4, TECPR1, TEDC1, TEK, TESC, TFPI, TFPI2, TGFB1, TGFB1I1, TGFBI, TGFBR2, TGM2, TGOLN2, THBD, THSD1, THY1, TIAM1, TIE1, TIMM10B, TIMM8A, TIMP1, TIMP3, TIPARP, TIPE1, TJP2, TK1, TLE1, TLE5, TLN1, TLNRD1, TLR4, TM4SF1, TM4SF18, TM9SF2, TMBIM1, TMBIM4, TMC6, TMEM100, TMEM109, TMEM165, TMEM204, TMEM219, TMEM243, TMEM248, TMEM255B, TMEM266, TMEM39B, TMEM51, TMEM65, TMEM74B, TMEM87B, TMPO, TMSB10, TMSB4X, TNFAIP1, TNFAIP2, TNFRSF10B, TNFRSF11A, TNFRSF1A, TNFRSF1B, TNFSF10, TNFSF12, TNIP2, TNS2, TOR1A, TOR2A, TOR4A, TOX3, TP53INP2, TPM3, TPM4, TPP2, TPST2, TRAF4, TRAM1, TRIB3, TRIM24, TRIM27, TRIM38, TRIM47, TRIM8, TRIOBP, TRPV2, TSC22D1, TSC22D3, TSC22D4, TSLIG3A, TSLIG3C, TSN, TSPAN13, TSPAN14, TSPAN15, TSPAN18, TSPAN5, TSPAN9, TTC21B, TTL, TTLL5, TTN, TTYH3, TUBA1A, TUBA1B, TUBB6, TWF1, TWF2, TXNDC9, TXNIP, TXNRD1, TYMS, UBALD2, UBC, UBE2D3, UBE2F, UBE2J1, UBE2Q1, UBR3, UBR4, UBTD1, UNC13A, UNKL, USHBP1, USP1, USP31, USP48, VAMP5, VAPA, VASH1, VASP, VAT1, VAV3, VCP, VPS36, VPS37A, VPS37B, VPS37C, VPS4A, VSNL1, VWA5A, VWF, WASF2, WASHC4, WBP2, WDFY2, WDR1, WIPI1, WSB1, WWC3, WWTR1, XBP1, XIAP, XPNPEP1, YAF2, YEATS2, YES1, YWHAB, YWHAH, ZAP70, ZBTB11, ZBTB39, ZCCHC2, ZDHHC21, ZDHHC3, ZEB1, ZEB2, ZFAND2B, ZFAND5, ZFP36, ZFP36L1, ZFPM2, ZFYVE21, ZMYND8, ZNF101, ZNF451, ZNF467, ZNF521, ZNF524, ZNF598, ZNF710, ZNF792, ZNF800, ZNFX1, ZSCAN18, ZYX
